Paper: PMC11725737
Source: Rummagene, which extracts columns of genes from supplementary tables. Genes are given as human symbols even where the study used another organism, and not in the table's order.

Column: ab-24-0270.nxml-Table_2-Gene
Genes (12): ACOX1 ACSL1 DGAT1 DLK1 FAS GAPDH LIPE LPL PLIN2 PNPLA2 SCD TRPM5
